Gene lists read by software from the paper's tables and supplementary files (Rummagene). Names were converted to human gene symbols, whatever the organism studied; row order is not kept.

Genes (26): CHD2, AIMP1, AP4B1, SCN9A, CACNA1A, KCNJ1, SCN2A, GOSR2, PLA2G6, IL6, ASPM, MFSD8, GABRG2, SCN1A, MAGI2, CNTNAP2, PCDH19, POLG, KCNT1, CLN6, GRIN2A, ZEB2, KCNQ3, LGI1, SLC13A5, BTD
Column: jcm-14-07918.nxml-Table_7-Gene

Paper: PMC12653769
